Gene lists read by software from the paper's tables and supplementary files (Rummagene). Names were converted to human gene symbols, whatever the organism studied; row order is not kept.

Genes (5): C3 C5 C2 C4A C7
Column: 41598_2025_Article_25802.nxml-Table_1-NLI

Paper: PMC12647663
